Paper: PMC2941152
Source: Rummagene, which extracts columns of genes from supplementary tables. Genes are given as human symbols even where the study used another organism, and not in the table's order.

Column: v1.xml-Table_2-Nearby_gene_s
Genes (14): FTO, INSIG2, CTNNBL1, NEGR1, TMEM18, KCTD15, SH2B1, MTCH2, BDNF, MC4R, GNPDA2, BMP2, ROBO1, STK33

Column: v1.xml-Table_3-Nearby_gene_s
Genes (9): PRNP, ADRA1B, PDE4D, MYB, PDE10A, DPP10, IL33, TLE4, PTPRD
